Paper: PMC10871221
Source: Rummagene, which extracts columns of genes from supplementary tables. Genes are given as human symbols even where the study used another organism, and not in the table's order.

Column: NIHPP2024.02.06.579191v1-supplement-1.pdf-0-Unnamed_1
Genes (57): SNRPB2 TYMS PA2G4 SF3B3 PSMB2 ACP1 RRP9 EIF4G2 ABCE1 ODC1 SNRPA PPIA HNRNPC AIMP2 RNPS1 RRM1 RPL34 NDUFAB1 MCM6 PSMA6 MAD2L1 MRPL9 CBX3 ERH TXNL4A UBE2L3 DHX15 KPNB1 SRSF1 EEF1B2 CYC1 EIF4H PHB1 NOLC1 UBE2E1 SSB TFDP1 RPL14 TRA2B PSMC6 CDK4 HPRT1 RPL18 RACK1 PTGES3 SYNCRIP RAN NME1 EXOSC7 HNRNPA1 FBL VDAC1 VBP1 PSMD7 IARS1 MCM5 GNL3
